Paper: PMC10746608 (part 23 of 37)
Source: Rummagene, which extracts columns of genes from supplementary tables. Genes are given as human symbols even where the study used another organism, and not in the table's order.

Column: 427_2023_709_MOESM4_ESM.xlsx-SOX2_targets_enrichment-Unnamed_186
Caption: goal, we first performed enrichment analyses on the lists of the known targets of **4**  Supplemental data file 4. GO analyses of TFs KLF4, MITF, NR3C1, and SOX2. (XLSX 2673 kb)
Genes (37): AP2M1, ARMCX3, B3GALT4, BCL2L1, CBX5, CCNC, CDK8, COL4A1, CRTC3, EEF1G, EFNA4, F2R, FGF13, FKBP8, FNTA, GCNT3, H2AX, HDAC1, HSP90AA1, MAN2A2, MYF6, NR3C1, NTN1, P4HB, PCGF5, PIK3AP1, PLEKHA5, PLXNA4, PPP2R5A, PSMC2, SEMA7A, SOWAHC, STEAP2, STK4, UBE2D3, VRK2, ZFP37

Column: 427_2023_709_MOESM4_ESM.xlsx-SOX2_targets_enrichment-Unnamed_187
Caption: goal, we first performed enrichment analyses on the lists of the known targets of **4**  Supplemental data file 4. GO analyses of TFs KLF4, MITF, NR3C1, and SOX2. (XLSX 2673 kb)
Genes (36): ADORA3, ADSL, ALDH3A2, AMACR, B3GALT5, CNTN2, CSF2RA, ETS1, FGFR3, G0S2, H2AC6, HBG2, IFNAR1, ITGB1, KCTD3, KIF16B, LAMA1, LAMTOR2, MAP2K6, NCF2, NR1H2, NTN3, PPM1B, PPP2R5C, RAB38, RAP1GAP, RASGRF2, RORA, SC5D, SEC24D, SHC3, TBC1D8, UBB, VRK3, ZDHHC8, ZNF565

Column: 427_2023_709_MOESM4_ESM.xlsx-SOX2_targets_enrichment-Unnamed_188
Caption: goal, we first performed enrichment analyses on the lists of the known targets of **4**  Supplemental data file 4. GO analyses of TFs KLF4, MITF, NR3C1, and SOX2. (XLSX 2673 kb)
Genes (36): ABLIM1, ADRA2A, ALB, ATAD2, ATP1B1, BMX, CHMP4C, CKB, CLIP1, CRTC1, DOCK8, EFNB2, ETS2, FAIM, FAM91A1, GPX4, HSPA5, KIF3A, KPNA2, LAMA4, MDGA1, MUC20, NR1H3, NRG3, PLXNA3, PLXNB1, PPP2R5A, PSMD11, RASGRP1, SH3GL2, SQSTM1, YEATS4, YWHAE, ZDHHC2, ZNF443, ZNF697

Column: 427_2023_709_MOESM4_ESM.xlsx-SOX2_targets_enrichment-Unnamed_189
Caption: goal, we first performed enrichment analyses on the lists of the known targets of **4**  Supplemental data file 4. GO analyses of TFs KLF4, MITF, NR3C1, and SOX2. (XLSX 2673 kb)
Genes (36): ABLIM2, AP2M1, ATRX, BRPF3, CDC23, CEPT1, DOCK7, EIF3B, FGFR2, FGR, FOXO1, GGCT, GSK3B, H2AC4, LAMA3, LAMTOR3, LY6E, MAFA, MAN2A1, MAX, MID1, NR1H3, NR3C2, OBSCN, PI4KA, PIK3CA, PLEKHA6, PPP2R5C, RARS2, RORB, SDCBP, SHC1, TBC1D24, TCF4, TEX2, UBE2D3

Column: 427_2023_709_MOESM4_ESM.xlsx-SOX2_targets_enrichment-Unnamed_190
Caption: goal, we first performed enrichment analyses on the lists of the known targets of **4**  Supplemental data file 4. GO analyses of TFs KLF4, MITF, NR3C1, and SOX2. (XLSX 2673 kb)
Genes (36): ABLIM3, ARHGEF28, BRK1, CDC25A, CDK8, CHMP4B, DHCR7, DHDDS, EFNB3, EIF4A2, FGF10, FLT1, G6PC2, GC, GRIA1, HBG1, KNG1, LCK, LEF1, MYLIP, PHIP, PIK3CA, PLEKHA3, RANGAP1, RNF141, RORA, RPS9, SESN3, SHC1, SLC30A7, TATDN2, TCF3, TRIM28, UBC, VPS13A, WWP1

Column: 427_2023_709_MOESM4_ESM.xlsx-SOX2_targets_enrichment-Unnamed_191
Caption: goal, we first performed enrichment analyses on the lists of the known targets of **4**  Supplemental data file 4. GO analyses of TFs KLF4, MITF, NR3C1, and SOX2. (XLSX 2673 kb)
Genes (36): ARHGEF10L, ARMCX3, CAV1, CCNA2, CDC26, CKM, CUL1, CUL2, CXCL8, DEGS2, DVL2, EIF4A1, EPX, ERBB2, ESRP1, FBXW7, FGF10, FGFR1, GTF2H1, INO80C, MAP2K1, MAPK9, MMRN1, PDIA5, PKP4, PLEKHA4, RASGRP3, RCAN1, SESN2, TBC1D25, TBXAS1, UBB, VEZF1, ZFP30, ZNF333, ZNF560

Column: 427_2023_709_MOESM4_ESM.xlsx-SOX2_targets_enrichment-Unnamed_192
Caption: goal, we first performed enrichment analyses on the lists of the known targets of **4**  Supplemental data file 4. GO analyses of TFs KLF4, MITF, NR3C1, and SOX2. (XLSX 2673 kb)
Genes (36): AKT1S1, ALDH3A2, ALK, BCL2L11, BSG, CDC25B, CXCL12, FGFR1, GK, GRHL1, GTF2H2, INO80B, ITGB5, KCNAB1, KCNH8, LCK, MAD1L1, MAP2K3, MAPK1, MTR, NR3C1, PHB1, PSEN2, RAB38, RBL2, RPS7, RPS9, SESN2, SLC25A1, SPON2, TBC1D13, TNFRSF10B, UBC, UST, WNT11, ZNF211

Column: 427_2023_709_MOESM4_ESM.xlsx-SOX2_targets_enrichment-Unnamed_193
Caption: goal, we first performed enrichment analyses on the lists of the known targets of **4**  Supplemental data file 4. GO analyses of TFs KLF4, MITF, NR3C1, and SOX2. (XLSX 2673 kb)
Genes (35): ABL1, ADCYAP1, ADRB2, ALAS1, ALDH3A2, AMPH, BLM, CACNA1D, CCP110, CDC27, CLIP1, CYP8B1, DBF4, EIF1AX, ERBB2, ETS1, IRF1, ITGB1, ITGB3, KIF18A, MAFB, MYF5, MYH9, PACSIN3, PF4, RND2, RPS7, RPS9, SCN7A, SP8, TARBP2, TNFRSF1B, TPK1, VCP, ZNF569

Column: 427_2023_709_MOESM4_ESM.xlsx-SOX2_targets_enrichment-Unnamed_194
Caption: goal, we first performed enrichment analyses on the lists of the known targets of **4**  Supplemental data file 4. GO analyses of TFs KLF4, MITF, NR3C1, and SOX2. (XLSX 2673 kb)
Genes (34): AADAT, ACLY, ACO2, ARHGEF26, BIRC6, CACNA1C, CDK5, CHD9, DNAJC3, DVL2, ETNPPL, ETS2, FHL2, FTL, FYN, ITGB1, KDR, LRPPRC, MAPK1, MAPKAPK3, OBSCN, PECAM1, PLXNA2, PRR5, RAB5B, RND3, RPS7, RPS8, STK4, TBC1D14, TFDP1, UBE2L6, ZNF205, ZNF331

Column: 427_2023_709_MOESM4_ESM.xlsx-SOX2_targets_enrichment-Unnamed_195
Caption: goal, we first performed enrichment analyses on the lists of the known targets of **4**  Supplemental data file 4. GO analyses of TFs KLF4, MITF, NR3C1, and SOX2. (XLSX 2673 kb)
Genes (36): ABL2, AGK, ARHGEF28, CAPZB, CCNE1, CUL5, E2F3, EFNA5, ESPL1, FGF20, FHL2, FLT1, GNAQ, GRIA1, GSK3B, HDAC4, HSPB1, IGFBP3, IRF7, LHX3, MFNG, NCAM1, NR3C2, OSBPL1A, OXA1L, PLEKHA8, PRPF8, PSMB9, PTP4A1, RAB6A, RPS5, RPS8, TRIM24, ZDHHC2, ZNF573, ZNF689

Column: 427_2023_709_MOESM4_ESM.xlsx-SOX2_targets_enrichment-Unnamed_196
Caption: goal, we first performed enrichment analyses on the lists of the known targets of **4**  Supplemental data file 4. GO analyses of TFs KLF4, MITF, NR3C1, and SOX2. (XLSX 2673 kb)
Genes (34): ARHGAP18, ARMCX1, CAMK2B, CDC20, EFNA4, FABP1, GLYCTK, GNB2, HIPK2, HSP90AB1, ITGA5, LAMC3, LHX2, MCF2L, NRARP, PHIP, PIK3CA, PKP4, PLXNA1, PMAIP1, PTEN, RAB5B, RASGRP1, RPS5, SLC25A1, SLIT3, TATDN2, TBC1D17, TFDP2, TNKS, TRIM25, VHL, ZNF688, ZNF692

Column: 427_2023_709_MOESM4_ESM.xlsx-SOX2_targets_enrichment-Unnamed_197
Caption: goal, we first performed enrichment analyses on the lists of the known targets of **4**  Supplemental data file 4. GO analyses of TFs KLF4, MITF, NR3C1, and SOX2. (XLSX 2673 kb)
Genes (36): ALB, ARHGAP17, CCNT2, CDK2, CHD9, COPB1, CUL2, DAGLB, EFHD2, FABP3, FLT4, FOXO1, GSS, GTF2F2, HDAC2, ILF3, KIAA0319, LCK, LDB2, LGALS1, MAPKAPK5, MCM3, MYH14, PIK3CD, PKP4, RAP1GAP, SESN2, SLIT2, SNAP25, SNRPD3, STX8, TCF7L2, UBE2E1, WNT3, ZNF33B, ZNF567

Column: 427_2023_709_MOESM4_ESM.xlsx-SOX2_targets_enrichment-Unnamed_198
Caption: goal, we first performed enrichment analyses on the lists of the known targets of **4**  Supplemental data file 4. GO analyses of TFs KLF4, MITF, NR3C1, and SOX2. (XLSX 2673 kb)
Genes (35): ADRB2, AGL, ALAS1, AP1M2, BIRC5, CAMK2D, CCNB2, CDK2, CLASP1, COL4A2, CTDSP2, CUL1, DOCK2, EFNB2, GM2A, GPAM, HMGB1, IGFBP2, IL6ST, ITGB3, MAD1L1, MAP2K3, NCK2, NRBP1, PDIA6, PITX2, PLXNB3, SKI, SLC1A5, SRGAP1, STS, TCF7L1, TRIM27, WNT4, ZNF570

Column: 427_2023_709_MOESM4_ESM.xlsx-SOX2_targets_enrichment-Unnamed_199
Caption: goal, we first performed enrichment analyses on the lists of the known targets of **4**  Supplemental data file 4. GO analyses of TFs KLF4, MITF, NR3C1, and SOX2. (XLSX 2673 kb)
Genes (36): BAG1, BCL2A1, CCN1, CLASP2, DOCK1, DOCK7, FABP6, FBXO44, GNAS, H2AC14, HSP90AB1, LAMB3, LBR, MAN2A2, MOCOS, MORF4L2, MYH10, NOS1AP, NUDT21, NUP160, ONECUT1, PDIA5, PLXNB1, RPS9, SDCBP, SIN3B, SLC12A6, SMAD2, SQSTM1, SRSF2, TBC1D15, TERF2IP, TRIM28, UBE2D3, VCP, ZNF566

Column: 427_2023_709_MOESM4_ESM.xlsx-SOX2_targets_enrichment-Unnamed_200
Caption: goal, we first performed enrichment analyses on the lists of the known targets of **4**  Supplemental data file 4. GO analyses of TFs KLF4, MITF, NR3C1, and SOX2. (XLSX 2673 kb)
Genes (36): ADAM10, ARHGAP12, ARHGEF26, BRK1, CAPZB, COX4I1, EEF1A1, EFNB3, EGF, ESAM, ETNK1, FBXO4, G0S2, HDAC1, HDAC2, ITGB3BP, KNG1, LHX4, MBIP, ME1, NSMAF, PLEKHG3, PLPP1, PLXNA4, RORA, RPS7, RYBP, SCG2, SEMA4A, SLC34A2, SNRPG, TBC1D16, TGFB2, TREM2, UBB, ZFP37

Column: 427_2023_709_MOESM4_ESM.xlsx-SOX2_targets_enrichment-Unnamed_201
Caption: goal, we first performed enrichment analyses on the lists of the known targets of **4**  Supplemental data file 4. GO analyses of TFs KLF4, MITF, NR3C1, and SOX2. (XLSX 2673 kb)
Genes (36): ALG8, ANKRD28, APIP, ARHGEF28, FMO1, GNB5, GTF2F2, HDAC1, HDAC4, HSPB1, ITGAV, ITGB1, KHDRBS2, KIF3A, LAMB4, LAMC1, LBR, LPCAT2, MAPKAPK3, MYBBP1A, MYO10, PLEKHG4, PLXNA3, PMAIP1, RPS8, SMAD3, SOCS2, SRC, STEAP2, STIP1, TRIM25, UBB, XCL1, YEATS4, ZNF317, ZNF565

Column: 427_2023_709_MOESM4_ESM.xlsx-SOX2_targets_enrichment-Unnamed_202
Caption: goal, we first performed enrichment analyses on the lists of the known targets of **4**  Supplemental data file 4. GO analyses of TFs KLF4, MITF, NR3C1, and SOX2. (XLSX 2673 kb)
Genes (36): ABCC3, ABCG1, ADAMTS9, ADGRG6, ARHGAP18, ARHGAP20, ARHGEF10, BMF, BOC, CCNE2, CHD4, ENTPD1, EVL, FBXO40, FBXO6, H2BC15, HSP90AB1, KHDRBS3, LRP5, MAN2A1, MAPK10, NFIA, NMNAT3, PDIA6, PNPLA3, PRNP, PTCH1, PTEN, RAB5A, RORB, RPS5, SEMA4D, SRC, TRAPPC2, ZNF443, ZNF559

Column: 427_2023_709_MOESM4_ESM.xlsx-SOX2_targets_enrichment-Unnamed_203
Caption: goal, we first performed enrichment analyses on the lists of the known targets of **4**  Supplemental data file 4. GO analyses of TFs KLF4, MITF, NR3C1, and SOX2. (XLSX 2673 kb)
Genes (35): APC, ARHGAP17, BNIP3L, CCNE1, CERS6, CNTN6, DHRS3, ECT2, ESYT2, FHL2, H2BC14, HSP90AA1, ITGB1, ITGB3, KHDRBS3, LAMC2, LCORL, LIMK2, NCK2, NFIB, PDIA5, PRCP, PRKG1, PTCH2, RRBP1, SEC16B, SESN3, SHC3, SOCS3, SRSF4, ST6GAL1, STK38, TRIM26, UBC, UBE2E1

Column: 427_2023_709_MOESM4_ESM.xlsx-SOX2_targets_enrichment-Unnamed_204
Caption: goal, we first performed enrichment analyses on the lists of the known targets of **4**  Supplemental data file 4. GO analyses of TFs KLF4, MITF, NR3C1, and SOX2. (XLSX 2673 kb)
Genes (35): ABL1, ACAA2, ADAM17, AGMAT, ALAD, ALG9, ATXN7, CUL5, DOCK5, DVL2, GAPDH, GGPS1, HDAC2, HDAC9, HSP90AA1, IL2, ITGAV, KRAS, LAMC1, MAP2K6, MSN, ONECUT1, PDIA6, PLEKHG1, PSMC2, RNASEH2A, SEMA4B, SLC1A5, SLC3A2, TBL1XR1, TRAPPC3, TRIM27, USP7, ZFP30, ZNF436

Column: 427_2023_709_MOESM4_ESM.xlsx-SOX2_targets_enrichment-Unnamed_205
Caption: goal, we first performed enrichment analyses on the lists of the known targets of **4**  Supplemental data file 4. GO analyses of TFs KLF4, MITF, NR3C1, and SOX2. (XLSX 2673 kb)
Genes (35): ACP6, ALG6, ARHGEF12, BMP4, CARMIL1, COL4A6, DLG1, DLL1, DOCK4, DVL2, ELMO1, FABP1, FBXO7, GPX1, H2BC17, IGFBP7, INPPL1, KCNE3, LAMTOR2, LMNB2, MCL1, NUP160, PDIA5, PLA2G4E, PLXNA2, RAB4A, SCN5A, SEC22C, SEMA4C, SESN2, SHC1, SRSF6, TBC1D13, TREM2, ZNF560

Column: 427_2023_709_MOESM4_ESM.xlsx-SOX2_targets_enrichment-Unnamed_206
Caption: goal, we first performed enrichment analyses on the lists of the known targets of **4**  Supplemental data file 4. GO analyses of TFs KLF4, MITF, NR3C1, and SOX2. (XLSX 2673 kb)
Genes (34): ABL2, ANAPC4, APOA2, ARHGAP12, ARL2, BPTF, CX3CR1, CXCL12, DCTN2, DHRS9, DST, EEF1A1, FBXO9, FGF17, H2BC9, HDAC6, NAE1, NEO1, PACSIN3, PAPOLA, PDPK1, RORA, RPL7A, SEMA4F, SHC1, SLC34A1, SPRED2, SRSF7, SUMO2, TFPI, TOR1A, WDR1, ZNF680, ZNF697

Column: 427_2023_709_MOESM4_ESM.xlsx-SOX2_targets_enrichment-Unnamed_207
Caption: goal, we first performed enrichment analyses on the lists of the known targets of **4**  Supplemental data file 4. GO analyses of TFs KLF4, MITF, NR3C1, and SOX2. (XLSX 2673 kb)
Genes (34): ACP5, AHR, ALG2, ANAPC5, ARSA, ATP6AP1, CDK5, DOCK9, FABP6, FBXW7, FOXO3, H2BC11, HDAC4, HDAC7, HHEX, HSP90AA1, IGFALS, INSIG1, LAMTOR3, LRP8, MAPKAPK3, NFKBIA, PLA2G4A, PLAUR, PLXNA1, SEMA4G, SNRPA, SOCS6, SPRED1, STIP1, SYT1, TBC1D14, ZBTB18, ZNF569

Column: 427_2023_709_MOESM4_ESM.xlsx-SOX2_targets_enrichment-Unnamed_208
Caption: goal, we first performed enrichment analyses on the lists of the known targets of **4**  Supplemental data file 4. GO analyses of TFs KLF4, MITF, NR3C1, and SOX2. (XLSX 2673 kb)
Genes (33): ALG3, ARHGAP20, ARHGEF12, ARHGEF17, BMP2, CCNE2, COPB1, DENND4A, DLL4, ETNK1, FOXO1, H2BC3, HDAC1, HSPA9, IGFBP3, ITGB3, LCLAT1, LHX3, MAPKAPK5, MMUT, MYH14, NCK2, NFASC, NFAT5, RAB6A, RNF141, SHROOM2, SLC34A2, SRSF9, THBS1, UGT2A3, VPS72, ZNF205

Column: 427_2023_709_MOESM4_ESM.xlsx-SOX2_targets_enrichment-Unnamed_209
Caption: goal, we first performed enrichment analyses on the lists of the known targets of **4**  Supplemental data file 4. GO analyses of TFs KLF4, MITF, NR3C1, and SOX2. (XLSX 2673 kb)
Genes (35): ALG8, ARNT, BOC, CCNE1, DOCK8, FIP1L1, H2BC13, IL6, ITGAV, KRAS, LHX2, LPCAT2, MOAP1, NLGN1, PCCA, PGLS, PLEKHG6, RAF1, RHPN2, SAV1, SEC16A, SOCS5, SRGAP1, STK38, TACSTD2, TALDO1, TBC1D17, TM7SF2, TNIK, TRPC4, TTN, USP2, ZNF333, ZNF552, ZNF689

Column: 427_2023_709_MOESM4_ESM.xlsx-SOX2_targets_enrichment-Unnamed_210
Caption: goal, we first performed enrichment analyses on the lists of the known targets of **4**  Supplemental data file 4. GO analyses of TFs KLF4, MITF, NR3C1, and SOX2. (XLSX 2673 kb)
Genes (34): ABL1, AGRN, ARAP2, CDK6, DCC, DOCK7, ECT2, ERBB3, FES, FKBP4, GNA13, H2BC12, H2BC5, HSP90AA1, KIAA0319, LY96, MOGS, MPDU1, MYH10, NCK2, PIK3CA, PPP1CC, RAP1B, RPL13A, SMAD1, SMARCD3, ST6GAL1, TBL1XR1, TRAPPC4, UBE2E1, UPP1, ZNF211, ZNF430, ZNF688

Column: 427_2023_709_MOESM4_ESM.xlsx-SOX2_targets_enrichment-Unnamed_211
Caption: goal, we first performed enrichment analyses on the lists of the known targets of **4**  Supplemental data file 4. GO analyses of TFs KLF4, MITF, NR3C1, and SOX2. (XLSX 2673 kb)
Genes (33): ACAA1, ACOX1, AJUBA, ALG9, ANKRD28, AP1M2, ARHGEF19, ATP6AP1, COL4A6, CXCL12, DVL2, EREG, FBLN1, GNA14, GTF2F2, HSP90AA1, INHA, ITGA1, ITGAV, PF4, PLA2G4A, PLEK, PLXNA4, PLXNB3, SOCS3, SRC, SRGAP1, TGFB2, TNKS2, TTK, VTA1, ZNF551, ZNF567

Column: 427_2023_709_MOESM4_ESM.xlsx-SOX2_targets_enrichment-Unnamed_212
Caption: goal, we first performed enrichment analyses on the lists of the known targets of **4**  Supplemental data file 4. GO analyses of TFs KLF4, MITF, NR3C1, and SOX2. (XLSX 2673 kb)
Genes (34): ABL2, ANAPC4, ARAP3, ATP2A3, ATP6V1A, BTC, CERS6, CNTN2, DENND4C, DNM1, ENPP6, ERBB4, FGF19, GNA15, HSPA5, LIN9, MYH10, NCBP1, NEO1, NRBP1, PBXIP1, PITX2, PLCD3, PLPP3, PLXNA3, PORCN, RCN1, SLC1A4, SQSTM1, ST6GAL2, TBC1D15, TRAPPC2, ZNF331, ZNF550

Column: 427_2023_709_MOESM4_ESM.xlsx-SOX2_targets_enrichment-Unnamed_213
Caption: goal, we first performed enrichment analyses on the lists of the known targets of **4**  Supplemental data file 4. GO analyses of TFs KLF4, MITF, NR3C1, and SOX2. (XLSX 2673 kb)
Genes (34): ACTR2, ALG6, ANAPC1, ANAPC5, ARHGEF18, ATP2A2, BCL2L11, BTK, CALCA, DENND3, DNM2, ERBB2, GNAQ, HADH, HDAC6, ITGA3, M6PR, MAF, NID2, NOTCH1, PCCB, PDE11A, PIK3CA, PLCD4, PLXNA1, PLXNB1, PRNP, SACK1B, SEC16B, SH2D3C, TBC1D16, TFPI2, ZNF566, ZNF573

Column: 427_2023_709_MOESM4_ESM.xlsx-SOX2_targets_enrichment-Unnamed_214
Caption: goal, we first performed enrichment analyses on the lists of the known targets of **4**  Supplemental data file 4. GO analyses of TFs KLF4, MITF, NR3C1, and SOX2. (XLSX 2673 kb)
Genes (34): ANKRD28, ARAP1, ARHGEF39, ASPSCR1, CNTN6, DNM3, DPP4, FBXO2, FKBP5, GNB2, GNG2, HSP90AA1, KCNG2, LHX4, MAPKAPK5, MMRN2, MSH2, MYH14, NDUFC1, NOTCH4, NSL1, PDPK1, PLPP1, POLR2E, PSMD11, SBF2, STK38, THBD, TNFRSF10B, TP53, TRAPPC3, TTK, ZFP37, ZNF692

Column: 427_2023_709_MOESM4_ESM.xlsx-SOX2_targets_enrichment-Unnamed_215
Caption: goal, we first performed enrichment analyses on the lists of the known targets of **4**  Supplemental data file 4. GO analyses of TFs KLF4, MITF, NR3C1, and SOX2. (XLSX 2673 kb)
Genes (34): ADGRV1, AKT1S1, ARFGAP3, ATP6V1A, AURKB, CAPZB, CAV1, CCNT2, CDK2, COL6A1, CUL5, EIF4EBP1, ENPP7, FGFR1, GNG4, HSPA2, IL2RG, KAT6A, MAPK1, MSN, NRG1, NT5C3A, PIK3C3, RAB4A, RHPN2, SDC4, SDCBP, SLC34A1, SYNJ2, TARS1, TNIK, TRAPPC2, UGT1A10, ZNF565

Column: 427_2023_709_MOESM4_ESM.xlsx-SOX2_targets_enrichment-Unnamed_216
Caption: goal, we first performed enrichment analyses on the lists of the known targets of **4**  Supplemental data file 4. GO analyses of TFs KLF4, MITF, NR3C1, and SOX2. (XLSX 2673 kb)
Genes (34): ARHGAP28, BIRC5, CHRM3, CKAP4, CRCP, DCX, DLG1, ECT2, EEF2, EFNB3, FGF18, FKBP4, FYN, GFPT2, GNA11, HDAC7, ITGB1, MED30, MLLT3, MVD, NRG2, NSMCE2, PIAS4, SDC3, SEC16B, SHC1, SLC25A15, THEM4, TRAPPC9, TRPC4, VCP, VPS72, ZNF317, ZNF443

Column: 427_2023_709_MOESM4_ESM.xlsx-SOX2_targets_enrichment-Unnamed_217
Caption: goal, we first performed enrichment analyses on the lists of the known targets of **4**  Supplemental data file 4. GO analyses of TFs KLF4, MITF, NR3C1, and SOX2. (XLSX 2673 kb)
Genes (33): AJUBA, ALG2, ARHGAP27, AURKA, BCL2, BNIP3L, COPS4, CXCL12, DGKE, DNM1, GNA12, GRK5, GSK3B, IL2, ITGA1, MED31, MYH9, NOTCH1, PCCA, PHACTR2, POLR2J, PXN, SEC16A, SENP1, SOCS6, SRGAP1, TGFA, TNFRSF21, TPTE2, TRAPPC3, TTN, ZNF559, ZNF570

Column: 427_2023_709_MOESM4_ESM.xlsx-SOX2_targets_enrichment-Unnamed_218
Caption: goal, we first performed enrichment analyses on the lists of the known targets of **4**  Supplemental data file 4. GO analyses of TFs KLF4, MITF, NR3C1, and SOX2. (XLSX 2673 kb)
Genes (34): AGPAT5, ALG3, ANAPC4, AP3M2, ARHGAP10, ARHGAP26, CDK5, CLK1, COPS6, DGKD, DNM2, EIF4EBP1, EVL, GAPDH, GNG8, HSP90AB1, ITGAV, ITPR1, KRTAP19-1, MDM2, MYH10, PHYH, PIK3CA, PIK3R3, PMVK, POLD4, PSMD11, RAB4A, SQSTM1, TCF7L2, TIA1, TRAPPC4, UBE2D3, USP7

Column: 427_2023_709_MOESM4_ESM.xlsx-SOX2_targets_enrichment-Unnamed_219
Caption: goal, we first performed enrichment analyses on the lists of the known targets of **4**  Supplemental data file 4. GO analyses of TFs KLF4, MITF, NR3C1, and SOX2. (XLSX 2673 kb)
Genes (34): ANAPC1, ANAPC5, ARHGAP24, C1D, CDC45, CLEC1B, COX16, CSNK1D, DAB2, DGKB, DNAJB1, DNM3, EGF, GNAS, GPAT4, HTR1D, ITGB3, ITPR2, LHX3, MAPK1, NFKBIA, PCYT2, PIK3CA, PIK3R2, RORA, RPL13A, SACK1B, SCN4A, SLC25A11, STK38, TOR1A, TRAPPC9, ZNF548, ZNF560

Column: 427_2023_709_MOESM4_ESM.xlsx-SOX2_targets_enrichment-Unnamed_220
Caption: goal, we first performed enrichment analyses on the lists of the known targets of **4**  Supplemental data file 4. GO analyses of TFs KLF4, MITF, NR3C1, and SOX2. (XLSX 2673 kb)
Genes (34): ABLIM1, ARHGAP23, ARHGEF39, CYCS, DGAT1, EEF2, EIF4EBP1, FKBP5, FOXL2, FYN, GFOD1, HDAC4, HTR1A, ITGA5, ITPR3, KIF18A, LHX2, MAPKAPK5, MOGS, NR4A2, NRG3, PCCB, PIK3R1, POLD2, PRKG1, SAT2, SHC1, SMARCD3, SYT1, TRAT1, USP33, YEATS4, ZNF547, ZNF680

Column: 427_2023_709_MOESM4_ESM.xlsx-SOX2_targets_enrichment-Unnamed_221
Caption: goal, we first performed enrichment analyses on the lists of the known targets of **4**  Supplemental data file 4. GO analyses of TFs KLF4, MITF, NR3C1, and SOX2. (XLSX 2673 kb)
Genes (33): ABCC4, ACOT13, ANK2, APH1A, ATP6V1A, CAV1, CDH15, CLCN6, COPS4, COPS5, CUL2, DENND4A, E2F3, FBXO32, FBXW7, FES, FOXO3, GNB5, IL6, KRTAP19-5, LCK, LCLAT1, MVK, NPTX2, PDE6A, PIK3C3, PIK3CA, RORB, SRC, TNFRSF10B, TREM2, ZNF436, ZNF546

Column: 427_2023_709_MOESM4_ESM.xlsx-SOX2_targets_enrichment-Unnamed_222
Caption: goal, we first performed enrichment analyses on the lists of the known targets of **4**  Supplemental data file 4. GO analyses of TFs KLF4, MITF, NR3C1, and SOX2. (XLSX 2673 kb)
Genes (34): ALDH3A2, ANK3, ARHGAP28, BCAT1, BRIP1, COPS2, CUL1, DOCK2, FGFR3, FOXO1, FUZ, FYN, HDAC1, IGFBP3, IPO8, ITGA3, LAMC1, MET, NEURL1, NSFL1C, PLA2G1B, PLET1, PLXNB3, RBBP7, SAT1, SEC16A, SH2B3, SKIL, SON, TFDP1, VCP, VGF, ZNF302, ZNF799

Column: 427_2023_709_MOESM4_ESM.xlsx-SOX2_targets_enrichment-Unnamed_223
Caption: goal, we first performed enrichment analyses on the lists of the known targets of **4**  Supplemental data file 4. GO analyses of TFs KLF4, MITF, NR3C1, and SOX2. (XLSX 2673 kb)
Genes (33): AMACR, ANAPC1, ARHGAP27, ARHGAP32, BUB3, CHMP2A, CNTN2, CPA4, CXCL12, DOCK1, ESRP2, FBXO30, FGFR2, HSD17B12, LDB2, LY96, NOTCH1, NUP160, PDPK1, PIK3AP1, PIK3CA, PLA2G15, PPA2, SESN3, SH2B2, SKIL, SLC25A12, SLC25A20, STAT5A, TM7SF2, TRAPPC4, USP10, USP2

Column: 427_2023_709_MOESM4_ESM.xlsx-SOX2_targets_enrichment-Unnamed_224
Caption: goal, we first performed enrichment analyses on the lists of the known targets of **4**  Supplemental data file 4. GO analyses of TFs KLF4, MITF, NR3C1, and SOX2. (XLSX 2673 kb)
Genes (33): ACLY, ARHGAP26, BCL2L1, CCN2, CDK5, COPS8, CTSA, DIAPH1, E2F6, FBXO31, FKTN, ITGA1, ITGA9, IVNS1ABP, LCK, LRP2, NOXA1, NUP160, PBXIP1, PLXNB1, PSMD11, PVALB, RPL7A, SH2B1, SLC25A11, SRC, TFDP2, TRIM13, UBB, UBE2E1, VTA1, ZFP30, ZKSCAN1

Column: 427_2023_709_MOESM4_ESM.xlsx-SOX2_targets_enrichment-Unnamed_225
Caption: goal, we first performed enrichment analyses on the lists of the known targets of **4**  Supplemental data file 4. GO analyses of TFs KLF4, MITF, NR3C1, and SOX2. (XLSX 2673 kb)
Genes (33): ACBD3, ARHGAP24, BCL3, BUB1, COPS4, COX16, DENND4C, ESRP1, FADS1, FKBP5, HDAC9, HMGCR, KDELR2, KIF18A, LHX4, MDM2, MOSPD2, NFE2L2, PLAUR, POLR2M, PPIL2, SESN2, SMARCD3, STIP1, TBL1XR1, TGFB2, THOC1, TNFRSF21, UBC, VPS72, YES1, ZNF300, ZNF638

Column: 427_2023_709_MOESM4_ESM.xlsx-SOX2_targets_enrichment-Unnamed_226
Caption: goal, we first performed enrichment analyses on the lists of the known targets of **4**  Supplemental data file 4. GO analyses of TFs KLF4, MITF, NR3C1, and SOX2. (XLSX 2673 kb)
Genes (33): ADD3, AGPAT2, ANGPT1, APOBEC3G, ARHGAP23, BAG4, CDK2, CEBPD, CLASP1, CNIH3, COL6A1, COPS6, DIAPH3, FGF10, FGF20, FGFR1, GTF2F2, M6PR, MYD88, NCK2, PAPOLA, PLA2G10, PLA2G4A, PPM1G, RPL37A, SHC1, SLC25A14, SMAD3, SPAG9, TP53, UGT2B10, ZNF420, ZNF552

Column: 427_2023_709_MOESM4_ESM.xlsx-SOX2_targets_enrichment-Unnamed_227
Caption: goal, we first performed enrichment analyses on the lists of the known targets of **4**  Supplemental data file 4. GO analyses of TFs KLF4, MITF, NR3C1, and SOX2. (XLSX 2673 kb)
Genes (32): AGPAT3, ASPSCR1, ATP6V1B2, BCAT2, BLK, CLASP2, COPS2, COPS4, COPS5, CUL2, CYB5A, DENND4A, DPEP1, EGF, EVL, FGFR1, FUS, HDAC7, ITGAV, ITGB1, JMY, NRBP1, NRN1, PCYT2, PPP2R5A, RAB5A, SRC, THEM4, UACA, UBB, XRCC4, ZNF569

Column: 427_2023_709_MOESM4_ESM.xlsx-SOX2_targets_enrichment-Unnamed_228
Caption: goal, we first performed enrichment analyses on the lists of the known targets of **4**  Supplemental data file 4. GO analyses of TFs KLF4, MITF, NR3C1, and SOX2. (XLSX 2673 kb)
Genes (33): AGPAT4, ALK, ARHGAP11A, ATP2B4, ATP6V1H, BAG1, BCL2, COPS2, CUL1, DGAT1, DLG5, DLL4, EPAS1, GNA13, GSK3B, ITGA5, LAMA1, LHFPL6, NSFL1C, PICALM, PIK3C3, POLR3GL, PPP2R5C, RRM2, SCN5A, SLC25A13, SLC27A2, SYNJ2, THOC6, TXNRD1, XRCC5, ZNF205, ZNF430

Column: 427_2023_709_MOESM4_ESM.xlsx-SOX2_targets_enrichment-Unnamed_229
Caption: goal, we first performed enrichment analyses on the lists of the known targets of **4**  Supplemental data file 4. GO analyses of TFs KLF4, MITF, NR3C1, and SOX2. (XLSX 2673 kb)
Genes (33): ADRA2A, AP1M2, ARHGAP32, CABLES1, CSNK1G2, CYP51A1, DOCK1, DSG4, ESRRG, FLT1, GPT2, HSP90AB1, ITGB1, LY96, MAF, MAPK9, NEO1, NOXA1, OXCT1, PARD6B, PLAAT4, SEMA3A, SP3, ST6GALNAC6, TGFA, TRAPPC9, UBC, UBE2N, WEE1, XRCC2, YWHAE, ZNF551, ZNF689

Column: 427_2023_709_MOESM4_ESM.xlsx-SOX2_targets_enrichment-Unnamed_230
Caption: goal, we first performed enrichment analyses on the lists of the known targets of **4**  Supplemental data file 4. GO analyses of TFs KLF4, MITF, NR3C1, and SOX2. (XLSX 2673 kb)
Genes (32): ACTR2, ALB, ARL13B, ATP2B2, ATP6V1B1, ATP6V1H, BRCC3, CAV1, COPS4, CPSF4, CSGALNACT2, CYCS, DIAPH1, EEF2, FGR, GRIA2, GSK3B, HSP90AB1, ITGA9, ITGB3, MCFD2, MSH2, MYO5A, NTN4, PKMYT1, PLCL2, PLXNB1, PRPS2, PTPRZ1, SLC25A20, SLC27A5, ZNF688

Column: 427_2023_709_MOESM4_ESM.xlsx-SOX2_targets_enrichment-Unnamed_231
Caption: goal, we first performed enrichment analyses on the lists of the known targets of **4**  Supplemental data file 4. GO analyses of TFs KLF4, MITF, NR3C1, and SOX2. (XLSX 2673 kb)
Genes (31): ATP2B1, COPS6, CRMP1, DNAJB4, DPEP3, GSPT2, GZMB, HDAC2, HSD3B2, HSP90AA1, HSP90AB1, IGFBP7, ITGB5, KAT6A, KIF18A, KLHDC3, LSM4, NDUFB9, NF2, NUP160, PIK3CA, PIPOX, PTK2, SH3BP1, SLC2A8, SRPRB, TADA3, TFPI2, USP33, ZNF550, ZNF567

Column: 427_2023_709_MOESM4_ESM.xlsx-SOX2_targets_enrichment-Unnamed_232
Caption: goal, we first performed enrichment analyses on the lists of the known targets of **4**  Supplemental data file 4. GO analyses of TFs KLF4, MITF, NR3C1, and SOX2. (XLSX 2673 kb)
Genes (32): ABHD4, ALPG, AP4M1, ARHGEF12, BLM, CNOT8, CPSF6, CXCL8, DAB2, DIAPH3, EXT1, GSPT1, IDH2, IMMT, ITGB3, LSM3, MAP3K11, MBOAT7, MDM2, MERTK, MKNK1, MMRN1, NDUFB8, PITX2, RALB, SEMA3E, SMARCD3, SRSF2, STAP2, STIP1, TRA2B, TREM2

Column: 427_2023_709_MOESM4_ESM.xlsx-SOX2_targets_enrichment-Unnamed_233
Caption: goal, we first performed enrichment analyses on the lists of the known targets of **4**  Supplemental data file 4. GO analyses of TFs KLF4, MITF, NR3C1, and SOX2. (XLSX 2673 kb)
Genes (32): ACLY, ACVR1B, ART3, ASNS, BAG4, CABLES2, CAPZB, CDK1, CEBPD, CFLAR, CNIH4, COPS2, FAM120A, FLT4, HSPA5, INSIG2, KIF18A, LAMA2, LAMC1, LAMC3, LCK, LSM2, MAP2K7, NCBP1, NHS, PICALM, POLA1, RNASEH2A, SEC23A, SNRPG, TXNRD1, ZNF566

Column: 427_2023_709_MOESM4_ESM.xlsx-SOX2_targets_enrichment-Unnamed_234
Caption: goal, we first performed enrichment analyses on the lists of the known targets of **4**  Supplemental data file 4. GO analyses of TFs KLF4, MITF, NR3C1, and SOX2. (XLSX 2673 kb)
Genes (32): APH1A, ARHGAP11A, CACNB2, CCL2, CD2, CDK9, COPS5, CYP51A1, DLG5, FLT4, HDAC1, INHBA, INSIG1, IRF1, LDB2, MAP2K6, MAP3K12, MC1R, MDM4, NDUFB5, NOTCH1, NTN1, RASGRF2, SLITRK5, SRC, SYT1, TBX5, TRPC4, UBB, YWHAQ, ZFP37, ZNF317

Column: 427_2023_709_MOESM4_ESM.xlsx-SOX2_targets_enrichment-Unnamed_235
Caption: goal, we first performed enrichment analyses on the lists of the known targets of **4**  Supplemental data file 4. GO analyses of TFs KLF4, MITF, NR3C1, and SOX2. (XLSX 2673 kb)
Genes (32): ALOX15, ASNS, BAG1, CACNB3, CBFB, CBX8, CD28, CDK8, CEBPE, COPS2, COPS8, DCC, DNAJB9, FGFR1, HNRNPAB, HSD3B1, ITGB1, MAN1A2, NDUFB4, NOXA1, NTN3, PECAM1, PTEN, PTK2B, RASGRF1, RPL7A, SMAD7, SNX3, SRC, WEE1, ZNF559, ZNF565

Column: 427_2023_709_MOESM4_ESM.xlsx-SOX2_targets_enrichment-Unnamed_236
Caption: goal, we first performed enrichment analyses on the lists of the known targets of **4**  Supplemental data file 4. GO analyses of TFs KLF4, MITF, NR3C1, and SOX2. (XLSX 2673 kb)
Genes (32): ABLIM1, ALB, ANAPC4, AVEN, BMP4, CNOT7, DGKQ, DLX5, H2BC12L, HSPA9, ITGA1, ITGA5, KLF6, LAMA1, MAN1A1, MBOAT2, NDUFB3, OGT, PDE10A, PKMYT1, PLXNB1, PTEN, PTK2B, SDC1, SEMA3A, SLC2A1, TGOLN2, UBC, VPS72, WHAMM, YWHAE, ZNF443

Column: 427_2023_709_MOESM4_ESM.xlsx-SOX2_targets_enrichment-Unnamed_237
Caption: goal, we first performed enrichment analyses on the lists of the known targets of **4**  Supplemental data file 4. GO analyses of TFs KLF4, MITF, NR3C1, and SOX2. (XLSX 2673 kb)
Genes (32): ABLIM2, ACACA, ANAPC5, ATP6V1H, BNIP3L, CHMP2A, CLK1, CNIH3, DAGLB, DOCK5, EIF2S1, GRB2, HSD17B14, HTR2C, KLHDC3, LAMA4, LSM6, MAPK1, MAX, NCK2, NEU4, NF2, NTN4, P2RX5, PIK3CD, PTPN6, RPL13A, SGPP2, SMS, TNFAIP8, WASF1, YWHAG

Column: 427_2023_709_MOESM4_ESM.xlsx-SOX2_targets_enrichment-Unnamed_238
Caption: goal, we first performed enrichment analyses on the lists of the known targets of **4**  Supplemental data file 4. GO analyses of TFs KLF4, MITF, NR3C1, and SOX2. (XLSX 2673 kb)
Genes (32): ACTR2, ACVR1C, ARSJ, CALR, CBX6, CDK9, CNOT3, COPS8, CXXC1, DLX6, DOCK2, DOCK4, ECE1, FASLG, FYN, GAPDHS, HSP90AB1, IGFBP7, ITGAV, KRAS, MAP3K11, MAPKAPK5, NDUFB1, PIKFYVE, PLD3, PSAT1, RAB5A, RCAN1, RPL36A, RPS3A, USP7, WASF2

Column: 427_2023_709_MOESM4_ESM.xlsx-SOX2_targets_enrichment-Unnamed_239
Caption: goal, we first performed enrichment analyses on the lists of the known targets of **4**  Supplemental data file 4. GO analyses of TFs KLF4, MITF, NR3C1, and SOX2. (XLSX 2673 kb)
Genes (32): ABLIM3, ACBD3, CALM1, CBX4, CXCL8, CYP24A1, DNM1, DOCK1, FASLG, FGF17, HLTF, HSD17B12, HSP90AB1, IL2RG, IL6, KMT2C, LAMC2, MTM1, NAA30, PDCD4, PICALM, RNF185, SCN5A, SEMA3E, SLC27A5, SRSF4, STAP2, VPS45, WASF1, WASF3, ZNF416, ZNF560

Column: 427_2023_709_MOESM4_ESM.xlsx-SOX2_targets_enrichment-Unnamed_240
Caption: goal, we first performed enrichment analyses on the lists of the known targets of **4**  Supplemental data file 4. GO analyses of TFs KLF4, MITF, NR3C1, and SOX2. (XLSX 2673 kb)
Genes (32): ABCD3, ABCF2, ARHGAP11A, BFSP1, CNIH3, CSNK1G2, DNM2, ERBB2, FGF19, HDAC2, HSPA5, HTR2A, LAMC1, LRP2, MAP2K7, MED30, NEO1, NFE2L2, NOTCH4, NTN1, PLA2G4A, PTPN6, RCOR1, REPS1, ST8SIA4, TEK, THBS2, TRADD, VAPA, ZNF436, ZNF655, ZNF680

Column: 427_2023_709_MOESM4_ESM.xlsx-SOX2_targets_enrichment-Unnamed_241
Caption: goal, we first performed enrichment analyses on the lists of the known targets of **4**  Supplemental data file 4. GO analyses of TFs KLF4, MITF, NR3C1, and SOX2. (XLSX 2673 kb)
Genes (32): ACTR2, APOE, BCAR1, CDC73, CDK6, CKS1B, CPM, CYP11A1, DGKH, DNM3, DOCK9, FBXW7, FGF18, HDAC1, HSD17B11, IARS1, ITGB1, KMT2B, MAP2K6, MAPK1, NTN3, PCSK2, PTPN3, RAB5A, RASGRF1, RNF20, SLC25A25, THBS1, UBE2C, VAPB, VPS37A, ZNF799
